Paper: PMC11806901
Gene lists read by software from the paper's tables and supplementary files (Rummagene). Names were converted to human gene symbols, whatever the organism studied; row order is not kept.

Column: 13023_2025_3588_MOESM2_ESM.pdf-45-P44
Genes (9): ARHGEF7, CASP1, GTF2H4, IL2RG, POLD3, SRFBP1, ST13, STXBP1, ZNF398
